Source: Rummagene, which extracts columns of genes from supplementary tables. Genes are given as human symbols even where the study used another organism, and not in the table's order.

Genes (126): AASDH, ADAMTS3, ADGRL3, AFM, AFP, ALB, AMBN, AMTN, ANKRD17, ANXA3, AREG, ARL9, ART3, BTC, CABS1, CCDC158, CCNG2, CCNI, CDKL2, CENPC, CEP135, CHIC2, CLOCK, CNOT6L, COX18, CRACD, CSN1S1, CSN2, CSN3, CXCL1, CXCL10, CXCL11, CXCL13, CXCL2, CXCL3, CXCL5, CXCL6, CXCL8, CXCL9, DCK, ENAM, EPGN, EPHA5, EREG, EXOC1, FAM47E, FAM47E-STBD1, FDCSP, FIP1L1, FRAS1, G3BP2, GC, GNRHR, GRSF1, GSX2, HOPX, HTN1, HTN3, IGFBP7, JCHAIN, KDR, KIT, MOB1B, MRPL1, MTHFD2L, MUC7, NAAA, NMU, NOA1, NPFFR2, NUP54, ODAM, ODAPH, OPRPN, PAICS, PARM1, PDCL2, PDGFRA, PF4, PF4V1, POLR2B, PPAT, PPBP, PPEF2, PRR27, RASSF6, RCHY1, REST, RUFY3, SCARB2, SDAD1, SHROOM3, SLC4A4, SMR3A, SMR3B, SOWAHB, SPINK2, SPMAP2L, SRD5A3, SRP72, STAP1, STATH, SULT1B1, SULT1E1, TECRL, THAP6, TMEM165, TMPRSS11A, TMPRSS11B, TMPRSS11D, TMPRSS11E, TMPRSS11F, UBA6, UGT2A1, UGT2A2, UGT2A3, UGT2B10, UGT2B11, UGT2B15, UGT2B17, UGT2B28, UGT2B4, UGT2B7, USO1, UTP3, YTHDC1
Column: MGG3-12-e2397-s001.xlsx-mart_export_2-Gene_name

Paper: PMC10864926
